Source: Rummagene, which extracts columns of genes from supplementary tables. Genes are given as human symbols even where the study used another organism, and not in the table's order.

Genes (11): AXL, BDNF, CCL5, CD5L, EGF, IL13, IL15, IL3, IL4, IL5, TIMP1
Column: v1.xml-Table_1-Proteins_Different_Among_APOE_Genotype_Groupsa

Paper: PMC3668092
